Paper: PMC10694308
Source: Rummagene, which extracts columns of genes from supplementary tables. Genes are given as human symbols even where the study used another organism, and not in the table's order.

Column: main.nxml--No
Caption: concentration of 74 %. A comprehensive outline of the experimental design is provided in **Table 5**  Influence of varying particle sizes of filling aggregate on the fluidity of fresh AASCMCFAF1F2F3F4F5C1C2C3C4C5
Genes (8): F3, C4A, F5, TBCA, C3, C2, F2, C5
